Paper: PMC9134096
Gene lists read by software from the paper's tables and supplementary files (Rummagene). Names were converted to human gene symbols, whatever the organism studied; row order is not kept.

Column: JEM_20211291_TableS3.docx-0-PSa
Caption: We further measured the fecal concentrations of 121 lipid species 24 d after inoculation (**Table S3**)  lists 121 lipid molecular species  Click here for additional data file
Genes (5): APOE IRF6 LPA PCSK7 SLC7A7
